Paper: PMC7902930
Source: Rummagene, which extracts columns of genes from supplementary tables. Genes are given as human symbols even where the study used another organism, and not in the table's order.

Column: Table_3.DOCX-0-RNA_degradation
Caption: Click here for additional data file
Genes (40): C1D, CNOT1, CNOT10, CNOT4, CNOT6, CNOT6L, CNOT7, CNOT9, DCP1A, DCPS, DDX6, EDC3, ENO1, EXOSC1, EXOSC10, EXOSC2, EXOSC3, EXOSC4, EXOSC5, EXOSC8, EXOSC9, HSPA9, HSPD1, LSM1, LSM2, LSM3, LSM4, LSM5, LSM6, LSM8, MPHOSPH6, MTREX, PAPOLA, PAPOLG, PATL1, PNPT1, SKIC3, XRN1, XRN2, ZCCHC7

Column: Table_3.DOCX-1-RNA_degradation
Caption: Click here for additional data file
Genes (14): CNOT3, CNOT8, DCP1B, DCP2, EDC4, ENO2, ENO3, EXOSC6, EXOSC7, LSM7, PAPOLB, PARN, SKIC8, TENT4A

Column: Table_2.DOCX-0-DNA_replication
Caption: Click here for additional data file
Genes (34): DNA2, FEN1, LIG1, MCM2, MCM3, MCM4, MCM5, MCM6, MCM7, PCNA, POLA1, POLA2, POLD1, POLD2, POLD3, POLD4, POLE, POLE2, POLE3, POLE4, RFC1, RFC2, RFC3, RFC4, RFC5, RNASEH1, RNASEH2A, RNASEH2B, RNASEH2C, RPA1, RPA2, RPA3, RPA4, SSBP1

Column: Table_4.DOCX-0-RNA_polymerase
Caption: Click here for additional data file
Genes (28): POLR1A, POLR1B, POLR1C, POLR1D, POLR1E, POLR1H, POLR2A, POLR2B, POLR2C, POLR2D, POLR2E, POLR2F, POLR2G, POLR2H, POLR2I, POLR2J, POLR2J2, POLR2J3, POLR2L, POLR3A, POLR3B, POLR3C, POLR3D, POLR3F, POLR3G, POLR3GL, POLR3H, POLR3K

Column: Table_1.DOCX-0-Cell_cycle
Caption: by GSEA between high and low-risk groups was presented in Supplementary Figures 1–6 and **Supplementary Tables 1**  Click here for additional data file
Genes (40): ANAPC1, CCNA2, CCNB1, CCNB2, CCNE2, CDC20, CDC25A, CDC25C, CDC27, CDC45, CDC6, CDC7, CDK1, CDK2, CHEK1, DBF4, E2F2, E2F3, ESPL1, HDAC2, MAD2L1, MCM2, MCM3, MCM4, MCM6, MCM7, ORC1, ORC6, PCNA, PKMYT1, PLK1, PRKDC, PTTG1, RAD21, RBL1, SMC3, TTK, YWHAG, YWHAQ, YWHAZ

Column: Table_1.DOCX-1-Cell_cycle
Caption: by GSEA between high and low-risk groups was presented in Supplementary Figures 1–6 and **Supplementary Tables 1**  Click here for additional data file
Genes (42): ANAPC10, ANAPC11, ANAPC13, ANAPC5, ANAPC7, ATR, CCNA1, CCNB3, CCNE1, CDC23, CDC26, CDK4, CDK6, CDK7, CDKN2A, CDKN2C, CDKN2D, CHEK2, E2F1, E2F5, GADD45A, GSK3B, HDAC1, MAD2L2, MCM5, MYC, ORC2, ORC3, ORC4, ORC5, RB1, SFN, SKP2, SMAD2, SMC1A, SMC1B, STAG1, STAG2, TFDP1, WEE1, YWHAB, YWHAE

Column: Table_1.DOCX-2-Cell_cycle
Caption: by GSEA between high and low-risk groups was presented in Supplementary Figures 1–6 and **Supplementary Tables 1**  Click here for additional data file
Genes (38): ABL1, ANAPC2, ANAPC4, ATM, CCND1, CCND2, CCND3, CCNH, CDC14A, CDC14B, CDC16, CDC25B, CDKN1A, CDKN1B, CDKN1C, CDKN2B, CREBBP, E2F4, EP300, FZR1, GADD45B, GADD45G, MAD1L1, MDM2, PTTG2, RBL2, RBX1, SKP1, SMAD3, SMAD4, TFDP2, TGFB1, TGFB2, TGFB3, TP53, WEE2, YWHAH, ZBTB17

Column: Table_6.DOCX-0-Basal_transcription_factors
Caption: database pathways revealed that Cell cycle (P < 0.001, FDR< 0001, Normalized Enrichment Score (NES)=2.5**6**  Click here for additional data file
Genes (33): GTF2A1, GTF2A1L, GTF2A2, GTF2B, GTF2E1, GTF2E2, GTF2F1, GTF2F2, GTF2H1, GTF2H2, GTF2H3, GTF2H4, STON1, TAF1, TAF10, TAF11, TAF12, TAF13, TAF1L, TAF2, TAF4, TAF4B, TAF5, TAF5L, TAF6, TAF6L, TAF7, TAF7L, TAF9, TAF9B, TBP, TBPL1, TBPL2

Column: Table_5.DOCX-0-Nucleotide_excision_repair
Caption: Click here for additional data file
Genes (40): CCNH, CDK7, CETN2, DDB1, DDB2, ERCC1, ERCC2, ERCC3, ERCC4, ERCC6, ERCC8, GTF2H1, GTF2H2, GTF2H3, GTF2H4, GTF2H5, LIG1, MNAT1, PCNA, POLD1, POLD2, POLD3, POLD4, POLE, POLE2, POLE3, POLE4, RAD23A, RAD23B, RBX1, RFC1, RFC2, RFC3, RFC4, RFC5, RPA1, RPA2, RPA3, RPA4, XPA
